Paper: PMC10951646
Gene lists read by software from the paper's tables and supplementary files (Rummagene). Names were converted to human gene symbols, whatever the organism studied; row order is not kept.

Column: mmc1.docx-0-Gene
Genes (5): KIF4A KIFC1 RPS13 UBE2C ZFP42

Column: mmc1.docx-6-Gene_symbol
Genes (10): AURKA AURKB CCNA2 CDCA8 CENPF H3C2 KIFC1 LMNB1 PRC1 SKA1

Column: mmc1.docx-6-Protein_name
Genes (10): AURKA AURKB CCNA2 CDCA8 CENPF H3C12 KIFC1 LMNB1 PRC1 SKA1
